Paper: PMC4773505 (part 2 of 2)
Source: Rummagene, which extracts columns of genes from supplementary tables. Genes are given as human symbols even where the study used another organism, and not in the table's order.

Column: ncomms10798-s2.xlsx-4_Luminal_FC2_P_0_05-Unnamed_0
Caption: Supplementary Data 1Genes upregulated by ≥2 fold and FDR<0.05 in human benign prostatic basal epithelial cells compared to the corresponding luminal cells in the RNA-Seq analysis
Genes (1438): ACSL1, NLRP9, ENTPD3, SMARCA2, NOX1, CYB561D2, CFAP69, SOD2, SERPINB7, TMEM150C, SYTL2, TRIM68, LCORL, ARRB1, HOXB7, REN, MAPK3, FAM124A, TMPRSS2, KLK12, MLLT3, RNF224, SPDEF, SRARP, COXFA4L3, AKR1C2, TNFSF15, PMP22, CWH43, CPEB4, WIPI1, TTC9, TBC1D1, SPNS3, BBOF1, GNG4, TMC5, GCC2, ATP6V0E2, SFMBT2, UNC13A, CILK1, ZSCAN16, TACC1, CYP24A1, ZNF217, TIMP1, EPS8, PRUNE2, HES5, SNED1, CARHSP1, GLB1L, SLC30A2, UBASH3A, EEF1A2, MAP3K13, ATP13A4, TMOD1, FRMD3, PAPLN, ANKRD36, POPDC2, PLA2G10, CIITA, SCGB2A1, TMEM120A, CCL28, UBD, IFI35, PEBP4, PBLD, GPER1, GABRG3, GDE1, IL4I1, CDC25B, ARSH, RP2, PGCKA1, APAF1, TP53I3, SLC44A4, RAB6B, KLHDC7B, FCGBP, PALM3, HLA-DMA, OTUB2, HNF4G, GPR137B, SMPDL3B, NEO1, RCAN1, SLC35F1, SHROOM3, HS3ST5, CLEC3A, TSHZ2, FGL1, PSAPL1, SRCIN1, POTEH, ADAMTS10, SERPINA3, SHISA6, GSTT1, SLC15A1, ZFP42, PRR15L, PLA2G4D, PDE10A, MSI2, MFSD6L, EBI3, DNASE1, HGD, DAPK1, TM7SF2, RIMS1, DDIAS, GBP2, FUT2, CREB3L1, VWA1, SLC26A3, ACADL, BPIFB4, FOLH1, SPATA6L, LIPH, ST6GALNAC1, SNTB2, ATP8B1, BAIAP2L1, ABCA4, SERPINF2, RHOV, BCAS1, ARRDC2, GYG2, COL24A1, WFDC3, BTBD8, RNF24, GGT1, TEAD2, OSR1, SCN8A, ATP7A, MPPE1, VMAC, FAM167B, UNC5A, CXXC4, SHROOM1, RWDD2A, CLDN4, TNFSF10, SLC3A1, MITF, KCNJ6, ASRGL1, PTCHD4, PLA2G2F, ADH1C, GLIS3, FAM222A, NXPE4, CPZ, TNFRSF10C, PLA1A, HEATR5A, TOM1, MYPN, RAB11FIP1, RDH11, ALDH6A1, DAB2, TNFRSF11B, NHERF2, OR51E1, TTYH3, ZNF610, ENPP5, MEIS3, ATP2A3, CDH7, NPTX2, DLG3, FMO4, SELENOP, TMEM178A, GRIN1, RALGAPA2, SPINK1, KCNU1, CTNND1, MUC2, PDK4, DMXL2, NANS, PTP4A3, TP53INP2, SEMA3E, SQOR, AGXT, AK1, EEIG1, TLR1, SNRPN, GABARAP, SDC3, BPGM, SLC25A16, ZNF404, EPHX1, PTPRH, SH2D4A, APH1B, IDO2, CD180, ADCY2, TMEM63A, SLIT1, BNIP5, GBP3, ADGRG2, PDZK1, NBEA, POTEF, RAB19, RNF186, CFAP90, DMGDH, ROS1, SLC18B1, MCCC1, FRAT1, CCPG1, POLD4, INSR, RGL1, GPR137C, PLAAT4, IL17C, SLC26A8, CRIP1, ZNF396, CALCA, CPM, OLFM1, F13A1, TMEM125, KAZALD1, ERBB3, COL25A1, ZHX2, ABCC4, NUCB2, PTGER2, C11orf96, GPR37L1, SLCO4C1, SMIM14, TMEM44, SCUBE2, VSTM5, CABCOCO1, TBC1D8, GNA14, CAPN8, RNF145, SELENOM, RAB27B, RAB17, ARHGAP6, SLC22A3, HOXB2, IL17RC, STK38, BMF, ZNF763, FFAR4, PCDHB3, SKAP1, SORT1, TF, SPINT1, LTB, KLHDC9, CEP15, HMGCS1, RIMS2, TSPAN12, ST6GAL1, CDK19, ZNF385B, KIF13B, DNAJC28, CASP10, GPR158, TRIM2, TARP, SCN1B, TSPAN6, C1S, SMOC1, CYTIP, PTN, PPP2R2C, TMEM132D, KIF5C, SLC7A7, HOXB3, IL6, PPFIBP2, PYDC1, FAM174B, CA8, HIVEP3, CST6, GLRX, ZYG11A, CPD, SORBS1, NIPAL2, SIDT1, CFTR, ELAVL2, TRAM1L1, SLC4A4, CRYM, ADCY1, PACSIN2, TRIM62, DRC10, NEK6, TRAFD1, KPNA7, IFT70A, NATD1, PAH, FHAD1, TMSB15A, ACSM1, MUC13, AR, ARHGAP26, GRM7, BBC3, BACE2, FAM114A1, CALHM2, SMCO4, GCSAML, PLA2G7, TRIM63, FAR2, ANO5, DHCR24, AXIN2, PDE11A, RNF144A, TTLL7, RUNDC3A, STS, PPP3CA, EPHA10, LYN, DNER, CRIP2, CARD11, GLUL, GMNN, KLK1, PADI2, HSD17B6, CTNND2, OSCP1, MAGI1, WDR86, ADGRV1, C11orf71, SH3BGRL2, SNAP91, FZD4, RHOU, PDE5A, RLN2, C1QL2, MESP2, FKBP1B, SLITRK5, SLC25A45, KCNJ11, APBA2, TSPAN1, ECHDC2, LUZP2, WNK4, ARID5B, HNMT, KRT20, KLK3, SELENBP1, PRXL2A, RAP1GAP, ANG, PI3, ALB, UNC80, KEL, ZG16B, B3GAT1, PGPEP1, FAM3D, TMEM86A, LGALS3, TRPC4, SLC26A5, TP53I11, TNFRSF19, SUSD2, PYCARD, CD74, ERP27, FN1, B3GNT3, SERPING1, PLEKHB1, SLC4A8, LIX1, TMEM156, DLGAP1, FGF13, IRF7, ALOX5, ADM2, CST1, GPR160, SCG5, PLIN1, ERN2, ITM2C, GBA1, PPM1B, RNF150, TMPRSS3, C1orf115, NWD1, CREB3L4, ALPP, MOCS1, TMEM45B, ZNF69, CCNDBP1, KRTAP3-3, CNTN3, ACOXL, TMC4, CHKA, PLCB4, AGFG2, NUDT7, ACADSB, PGM2, TENM1, ISX, GJC3, CHI3L2, PLEKHS1, CP, PLSCR4, CALHM3, NFIL3, NXPE2, CORO1B, H6PD, FYB2, RORC, SPOCK2, CYP21A2, DCSTAMP, CBR3, GDPD5, PNKD, RASGEF1B, ADAMTSL1, SLC29A4, PCDHA4, LCP1, RANBP3L, MPP7, MSRB1, ZSWIM4, SLC23A1, GALNT4, SLC25A42, TMEM26, RASGEF1A, KCNH6, NCCRP1, KRTAP3-2, ENPP4, PCDHGA7, PDE4B, PCDHGA5, TOX3, SMPD1, HS6ST3, P2RX4, COL22A1, GJB1, NCOA2, PMM1, LXN, SIAE, MGAT4A, SBK3, FOXP2, MINDY1, HTR1D, FCAMR, TMEM144, ZNF85, PROX1, KLHDC7A, PCDHB2, SLC45A3, AGT, FNDC4, PODXL, SHISA4, SYCP2, CASTOR2, ANKRD10, LIFR, LCN2, ZNF615, PIP5K1B, NCEH1, POTEM, RNF103-CHMP3, EPHX2, SNX22, ANK1, ARHGAP28, LHFPL2, PLA2G5, UPK1A, TCEAL9, CHRM1, LPIN2, TFPI, TNFSF14, LRG1, FOCAD, ARFGEF3, TGM2, LRRC36, FIBCD1, YIPF1, DEPTOR, ITGB6, COLEC10, CXCL17, CCDC160, SATB1, CHRNA2, GFPT2, VSTM2L, KRTAP13-2, CXXC5, GNE, GDPGP1, FMO5, GALNT7, CLUL1, YPEL2, SLC5A1, PTTG1IP, ATP1B1, MCUB, VIPR1, ELF3, RHOF, CEACAM3, ELOVL2, ANPEP, PRKCA, GPRC5C, ARHGEF3, B9D2, L1CAM, ASAP3, PATL2, KYNU, RBKS, MAML3, RARRES1, SNTB1, FAM3B, MCF2L, FOXA3, LRMDA, STIL, PXDN, HSPA6, DNAJC12, PLS1, BANK1, GRIN2B, CYP27A1, KIF12, TESC, ANO7, PLA2G2A, NEU1, FMN1, GALNTL6, ERC2, SHC4, C1RL, GKN2, MTNR1A, MVD, BMPR1B, SGCD, FMO2, FBLN5, GDA, HID1, RAB11FIP4, KLF15, NCMAP, ADGRF1, TDRD6, ESRRG, SNTG2, F2RL1, SCUBE3, HLA-DPA1, PRSS22, MAN1A1, HHAT, RAMP1, GP2, TXNIP, PRLR, CPE, SLC52A3, DOCK10, DEFB132, KCNQ2, GCNT3, CEMIP, ACVR1, MAPT, ATP13A5, KDELR3, C1orf210, TTC22, IL13RA1, ZBP1, RDH10, DPYS, ILDR1, UAP1, LTBP1, SLC43A2, FGF12, PARP9, FMOD, IER5L, RAB37, DAP, MILR1, ABHD4, ABCC11, GRM8, GTF2IRD2, REG4, SYT13, SLPI, SAA2, SLC12A2, B3GNT7, SMAD9, FAM221B, PHETA1, CRACDL, SLC25A18, PLXNA4, STXBP5, KANK2, SPA17, ARHGEF37, SORD, MYO18B, RND1, SGSM3, GOLPH3L, GK3, MS4A7, SPAG6, GREM2, ENTPD2, SERINC2, SCGN, PIP, ITIH2, TMEM121B, ZNF233, TLCD5, POTEE, SLC18A2, SAA2-SAA4, CHL1, CRACR2B, HBP1, CATSPERB, ZNF117, CRAT, ZNF792, NSF, LRTOMT, SYT16, TNFRSF1B, ZCCHC24, SPATA13, KRT81, CXCL9, SLFN5, TPK1, HAGH, NDP, RAB27A, FGL2, NEFH, BCO1, DOCK4, KCNK3, RPL39L, GLDN, LMAN1L, TXNDC16, GK, PCDHB4, SEZ6L2, TMEM140, DNAH9, C9orf152, CYSRT1, ADRB1, SLC12A1, PDZK1IP1, CACNG4, ACSBG1, SLC1A1, CASP4, ACSL5, ATOH8, PPP1R1B, RPS27L, PDE3A, PSMB9, S100A6, GSTA1, EGF, LBP, TAFA5, C2, STC2, CDC14A, IYD, SLC67A1, SESTD1, TRIM22, FAM151B, RBM47, SDSL, SLC22A23, ATP10B, SAA1, TRMT2B, COL9A1, SLC38A11, CTBS, MEGF10, MESP1, STEAP4, GPRIN1, DNAJC22, PIK3R3, PLCB1, TMPRSS13, CCDC136, TCIM, GALC, PTPRN2, ZBTB20, CX3CL1, BTN3A2, FPR3, SECISBP2L, GLMP, CCDC89, CYBC1, RIPK2, RTP4, SLC10A7, IL17RB, CCDC13, PRSS3, CLIC6, SLC40A1, SLC2A10, KIF1A, SI, CGREF1, CTSS, MLPH, TSPAN15, LURAP1L, TC2N, UBXN10, SECTM1, CSF3R, SBK1, SYBU, OSGIN1, IL1R1, GLIPR2, SLC15A2, TSPAN8, C2orf72, GNMT, SLC6A20, CXCL6, PKNOX2, CLGN, ZSCAN2, GUCY1A1, TPM1, CCDC83, FITM1, KLK4, PCDHGB2, CLIC5, PPM1H, KRT80, TLR6, OR2W3, ZNF467, AZGP1, TACC2, AGR2, NPC2, ARFGAP3, DIRAS2, RDH16, SPRING1, XKRX, GALNT18, COL9A2, APPL2, SANBR, SORBS2, TRIM36, POTEG, OR51E2, MANSC1, SERPINA11, IDO1, CCRL2, PCDH8, WSCD1, MYEF2, CYP39A1, SERHL2, LRP10, AKR1C1, RALGPS1, HINT3, RBP4, STBD1, DBNDD1, ACP3, RET, CLEC7A, SLC9A9, BCL2L15, PKHD1, OAZ3, CCDC73, GSN, UGT2B15, PNPLA7, TFF3, RHPN2, GCNT2, ARHGAP40, SLC9A2, BMP6, PEX11G, HSD17B4, FRMD4A, NR3C2, VTCN1, FXYD3, HLA-DPB1, GPR37, REEP6, PLIN5, IDI2, PDC, DNAH5, YPEL1, ABHD3, ZNF552, VSIG2, CACNA1H, C2CD4C, RGS11, CAMSAP3, DPP4, COL28A1, TPCN1, MPZL3, ITIH6, DCAF11, HLA-DQA1, PPP1R9A, MTHFR, OPHN1, ST3GAL4, ANKRD1, KLK2, SYT9, ASPHD1, CALCOCO1, CPNE4, HLA-DRA, TTC21A, SCARA5, RBPMS, IL38, GSC, C2CD4A, ACE, KCNE3, CDC42EP5, MYO5C, CXADR, BEND4, CD7, IL36RN, TMEM59, SLC51A, SLC37A1, VWA5A, ATP8A1, NELL1, GAS2L3, DNALI1, RASSF9, RGL3, GLYATL1, OLFML3, GCHFR, HEPH, CGN, PDGFRL, CYP1A1, EPHA5, SLC5A5, RASSF4, CSF2RB, LRRIQ1, BRINP3, PGBD5, DEPP1, SLC49A3, ELAPOR1, SHC2, FRMPD1, COBL, LITAF, GOLM2, JAKMIP2, SLC46A3, CD36, LRRC31, SLC24A3, ST8SIA1, SYTL3, RAB42, HLA-DRB5, MPP1, RNF213, CCL22, EML5, IDH1, STYK1, HPN, NAAA, ABHD11, PRRT3, PF4V1, C4orf33, ATP8A2, BTD, MUC6, PLAAT3, FAM167A, ENHO, LY6H, EXPH5, BAMBI, NECAB1, PDLIM3, GMPR, SMAD6, CPB1, FER1L6, MS4A14, PTPN6, TBC1D8B, VNN1, TMEFF2, NPY, VSIG10L, SYTL4, NCOA7, AK7, GABARAPL1, WFDC2, NOSTRIN, SYT7, SLC35F3, AGR3, MYO3A, EBF2, IRF8, CMYA5, MAF, HFE, C1orf226, ABHD2, NEURL3, AFF3, CCDC159, AQP5, SIM2, SMPD3, SLC34A2, MYO5B, DLL4, ENTPD5, TCAF1, PNPLA2, ADRA2A, CAT, LCK, FCMR, TLR4, C16orf89, TSPAN19, PKIB, TRANK1, EDA2R, PLSCR1, CST4, KRT36, SLC2A12, PARM1, COLEC12, TRPM8, PLPP6, PRR4, BTN3A3, NEBL, KRT19, C15orf62, DOK1, CFB, SYNDIG1L, CYP4F12, UTRN, PEX11A, SLC16A5, ABCC8, ANKFN1, PCDHB10, ENOX1, EPSTI1, SLC28A3, GSTA4, ANKRD44, NAALADL2, TST, VSTM2A, HSH2D, ARHGAP44, KCNQ1, TSPAN13, AVPR2, FOXO3, ABRACL, BCL2A1, AMOT, FBXO16, GTF2IRD2B, MGST1, DTNA, ACBD5, DOCK11, TMEM8B, EAF2, FARP1, EHHADH, SAA4, MUC12, BDH2, ABCB9, CCL8, PAPSS2, ZC4H2, PCSK2, AUH, IGSF21, LSAMP, TRIM58, TBXAS1, THSD7A, TMEM92, HLA-DQA2, NTNG2, MFSD1, CTSO, S100A4, PAFAH2, CYP4F22, PPP1R14D, FRMPD2, MOGAT2, SLC6A14, MCTP1, ABCC6, EMB, GLB1L3, BPIFB2, C4BPA, ZMYND15, B3GALT4, CST2, TGFB3, TAC1, RSPH1, SBSN, IDNK, ITGB2, ELFN2, C14orf93, PABIR3, PLEKHG7, TRPM4, FNIP2, ANKRD36B, INHBB, SLC13A2, HLA-DRB1, PGC, TFF1, CSGALNACT1, TTC39A, LGALS9, TJP3, SPOCK1, MZB1, SIGIRR, LDLRAD4, FBP1, AGTR1, TMEM37, CCDC125, SPMAP2, REPS2, RTN4RL1, LCOR, TNNC1, CPEB3, EPS8L3, LIMCH1, MBOAT1, ARHGEF38, KLC4, NRG3, BMP3, C5, TAAR1, DNAH7, SARAF, PTPRD, JHY, RNFT1, KCNN2, SACK1E, KALRN, MT1G, PRR15, IL17REL, NPR3, ADD3, CD163L1, WFDC12, CCK, TIMP2, CHN2, LRRC26, CLDN8, RSAD2, AKR1C3, REG1A, CR1L, ERICH5, DCDC2, TMC1, CACFD1, PARD3B, BICDL2, PTGES, CYP1B1, BAALC, CDKN2C, IHH, STEAP2, ASS1, CD38, FAM47E, GUCY1B1, STARD4, FFAR2, CADPS2, BAZ2B, MYZAP, HLA-DQB2, HSD17B11, GREB1, RFPL2, CAPS, BICDL1, LMO7, ALPL, WDR31, TRPV6, DCLK1, GPCPD1, BTN3A1, ATOSA, HTATIP2, CRISPLD2, SPIB, CNTNAP2, VASN, GATA2, SPTSSB, TRIQK, CD24, BCL6, OTULINL, TLCD4, ARRDC3, BPIFB1, ATP8B4, DHRS7, TK1, CDYL2, LRRC4, SLC26A4, HLA-DOA, SDC2, FNBP1L, TBX2, LDHD, DECR1, CPNE6, ACVRL1, H2AJ, SPON2, SAMD9L, HLA-DMB, PCDHA10, PELI2, IDH2, ASAH1, KMO, LNX1, B3GNT6, ICA1, SYTL5, ARHGEF26, ALOX15B, SHTN1, SEMG2, PDE8B, MS4A8, SERPINB11, NPNT, CRABP2, CIMAP1B, RTN1, ZNF350, SV2C, GRAMD1C, APOF, BSPRY, NSUN7, DNASE2B, RIPK3, TBC1D9, GREB1L, SOX4, PGM2L1, STRA6, CAB39L, FANK1, PCDHB14, MICAL1, VSIG10, VSIG1, ISG15, PLPP1, RASD2, TDRKH, UNC5D, BHLHA15, DAPK2, CITED1, DNAH8, SRD5A3, MAPK8IP2, RNF103, VSIR, ABHD1, MB, CLDN3, GOLM1, EGLN2, USP54, GK5, RNASE4, CBLB, RAB3B, DENND2A, ALPK1, CPLX3, CAPN9, MMP15, ITGAM, GALNT15, GSTA2, IFI6, BKGD, CD177, DCLK2, C5orf46, PIGR, ATL1, TMEM135, MAP2K6, SOWAHA, CARMIL1, TRIB2, FZD8, CABP4, SLC5A8, CYTH4, SLC29A3, OPRK1, ABAT, SSBP3, YPEL3, KRABD2, TMEM98, HS3ST2, ZFYVE1, VNN2, SLC6A7, NXPE1, PLCH1, RASEF, ARSD, PDZRN3, NECAB3, MMP7, OCLN, VAMP8, CYP2J2, SCCPDH, RNASEL, ATP10A, NDUFV2, JAKMIP1, NPTXR, GMDS, ENTPD8, RGS6, NAT1, TPD52, KL, TMEM165, TMEM175, KCNK5, MSMB, HMGCS2, CCDC183, FAM161B, FDFT1, ETV6, LTF, MYB, B4GALT1, PLEKHA6, EXOC3L4, WNT5A, KCND2, FAAH2, ATP2C2, TLE1, THEMIS, SDCBP, SAMD13, ZBTB38, TP53INP1, FHDC1, NOXA1
